Paper: PMC10987549 (part 4 of 13)
Gene lists read by software from the paper's tables and supplementary files (Rummagene). Names were converted to human gene symbols, whatever the organism studied; row order is not kept.

Column: 41467_2024_46540_MOESM7_ESM.xlsx-MP-gene_1
Genes (766): ANAPC11 EIF4A3 CEBPB ABCA1 LSM7 ZC3H12A IGFBP7 MTSS1 ZFP36 CD302 EGFL7 SIVA1 CRTAP RAB32 MAF1 IER2 UBE2B RAB4A EMB HIKESHI HNRNPAB PSMA3 ZNF706 VPS29 HIGD2A LYZ CD55 XPA PSMD8 FXYD5 GABARAPL2 PLP2 JUP FCGRT ETS2 SELENOT CIITA RNF130 IFI30 LYVE1 GNPTG SUMO2 SOCS3 YTHDC1 HEBP1 PPP1R10 IL1B NDUFB9 GABARAP RBM17 TCEAL3 DYNLL1 WLS ATP5MG LAMTOR2 ICAM1 CHCHD1 CLIC1 RBX1 BANF1 SNRPG MICOS10 CSF1R SRP9 CYBA SMCHD1 RGS10 IFITM3 RALBP1 FNIP2 NINJ1 NOL7 CLTB UNC93B1 IL1RN RASGEF1B MCUB DUSP23 C1QBP MTMR14 PPP1R15A PYCARD CDC42EP3 SESN1 MGST3 DNASE1L3 GSTO1 CXCL8 FNBP4 ZFP36L2 FGL2 ATP6V0C TOP1 LSP1 EIF3F HLA-DQA1 MIDN CIB1 EIF5A NIPSNAP2 LAGE3 PHPT1 MTCH1 KLF4 ARPC5 RGCC VAMP8 JAK1 ITSN1 ATP5MC2 SPRR1B TMEM160 SCN9A TRIR CXCL12 MAP1LC3B RARA SNRNP200 ARL5A IL2RG HLA-DPB1 DEK CYBB FTH1 PPIA SERPINB4 CFD ATP5PF TGFB1 NDUFC2 PYURF PITHD1 RNF149 NDUFAF8 HLA-DMA TIMP1 MSR1 HOOK3 PNPLA2 ATP1B1 PTMA OSTC FKBP5 PSMG2 TNFAIP3 PHLDA2 TFEC MRPS33 JOSD1 GRINA NISCH TXNIP CLN8 GTF2A2 HINT1 STAB1 MGLL SNRPD2 SEC61G RAB2A TSPAN3 EIF3M CNIH4 NFKBIZ MPST SPSB3 HLA-DQA2 TBCA DAD1 HSPA6 SERF2 IL6R ARHGAP5 COX7A2 RNF213 NT5C PMP22 TRAPPC1 BLVRA IFI27 KDM6B TMEM126A DNAJC1 SSR4 TGFBR2 TSPO ARLN ACTG1 NOP10 CCNL2 INSIG1 C1orf54 HMGA1 ANXA1 CRYL1 CFL1 PGK1 PRDX1 FRMD4B WDR83OS S100A11 FKBP8 ABRACL WWP1 P2RY13 MS4A6A ACAP2 PPP1R15B XBP1 TMSB10 CCDC50 PTMS SNRPE ADI1 CCR1 ARPC3 PAPSS2 CDKN1A NTAN1 SDC2 PARVB SEPTIN7 GMFG RAN FABP3 CSTB PLTP ADGRE5 PIM3 IFITM2 CD40 ARL5B AIF1 PKM JUND METTL9 SRRM2 H4C3 GOLIM4 WDR45B SNX3 KLF6 FNBP1 NR4A1 H2AZ2 LIMS1 CTNNBIP1 ME1 TLN1 NR4A2 HYCC1 PSMA2 S100A4 ANPEP PABPN1 MEF2C KTN1 EPN1 STK17B CMTM7 CCL18 HSP90AA1 EGR1 CXCL3 AFG3L2 KLF3 FTL ANP32B MYL6 LST1 MAN1A1 YBX1 HNRNPU SNX9 ABHD12 RAC1 NEDD8 ARHGAP6 LGMN SLC25A24 SRGN B3GNT2 ATP5PD TNS1 SELENOW NAAA ATP1A1 DSC2 PLSCR1 SLC66A3 EMD CXCL2 SLC8A1 TUBA1C HINT2 MAMDC2 CD59 ADAP2 EEF1D KRTCAP2 RELB MICOS13 TIPARP ANXA2 CLTA ATP6V1F MAFF NICOL1 NFKBID ATP6V0E1 UQCRQ ATP6V1G1 CDC42 FGFR1 COXFA4 PRR13 NRP2 APOE AKAP9 TYROBP VASP TMEM50A GYPC MYL12B POLR2K ATP5MF SMARCB1 MYDGF HSPH1 IRF1 TMEM123 TPM4 TAGAP RNASET2 AGPAT2 HERPUD1 ATP5F1C PPP2CA FXYD6 MEF2A SON PAFAH1B1 S100A6 TUBB POLR2A GATM C19orf53 CTSB NME4 CHCHD10 NCF1 SARAF SLC31A2 SS18L2 DNPH1 SUCNR1 SSR3 CAPG ACTR2 KLF2 CCDC170 TUBB2A SF3B6 NAXE NFKBIA IARS2 HLA-E MZT2B PAXX RBM3 BRD2 ANXA11 C5orf24 PPDPF NME1 SKP1 CHD1 SYAP1 IFITM1 JMJD1C GUK1 CALM3 GAS6 YPEL3 CFAP97 PLEC CXCR4 GLRX GLUD1 FILIP1L CCNL1 IGSF6 CUTA CD93 HLA-C FOXO3 HLA-DRA TXNDC17 GRB2 GTF2H5 JPT1 COX6B1 PEPD UQCRFS1 EIF5 MARCKS SEMA4A H2AZ1 STUB1 UBA52 GAS7 RNF13 CCL17 BTG2 DYNLRB1 FOS TPCN1 RNPEP NHP2 IDH2 NDUFB7 CALM1 UBE2D1 STMP1 CSRNP1 SELENOP PSMA4 MYADM LRMDA ESD ATP5PO TYMP TNFRSF1B FUOM JTB YY1 BAG1 AP1S2 THEMIS2 CPM MCL1 S100A10 UBXN1 AKAP13 COX8A MYL12A NDUFS8 TSC22D3 REEP5 BRI3 DAB2 POLR2L ZNF331 CD52 VAPA BLOC1S1 RRBP1 TMSB4X PTPN11 MTDH AFF4 ZBTB1 PRXL2C RAB31 CAPNS1 HP1BP3 QPCT SQSTM1 ZNF267 IL10RA FCGR2B CDKN1B PSMA6 NLRP3 SSU72 FAAP20 SBDS TCEA1 GAPDH TIMM17A CD63 SBSN LTBR VTI1B RHOC CEBPD ZFAND5 CYTH1 DDX3X MMP12 DAZAP2 SLC4A7 ARPC5L CAPZA2 GTF2B CD14 ORMDL2 NDFIP1 PSMB3 RELL1 IFI16 SSBP1 IL1R2 MRPS34 NDUFA11 SCARB1 ISCU PIK3R1 ENY2 CLEC4A NPC2 LSM3 JUNB NOP53 ATP5MJ PLEKHA1 RASSF4 ATP5F1D SPAG9 BCL3 MAFB USP36 JUN CREG1 COX5B FCGR3A SH3GLB1 SEC11A RAB5IF ZYX LGALS1 MBP DST HLA-DRB1 CD99 SLBP FUCA1 MKNK2 NFE2L2 MKKS CAPZA1 ACTR3 ADIPOR1 RSRP1 HSPA1B TMEM167A EIF2AK4 EHD4 HLA-DRB5 IL7R HLA-DPA1 GADD45GIP1 ILF3 TOMM6 CHMP5 SDF2L1 KDELR2 CIMAP1B DUSP6 HMOX1 SERP1 CYC1 COX5A RAB11FIP1 LGALS3 NENF MAP3K8 GSTP1 SERPINB5 YWHAB HLA-DQB1 HSPA1A ERH ATP5PB LAMTOR4 COX6A1 STX11 SMIM30 ITSN2 MRPL13 LAPTM4A RAB14 METTL26 HMGB1 RNASEK PRELID1 VPS37B AP2S1 CAST TNFAIP2 TTN COTL1 HMGN1 MGP H1-0 UQCRH VAMP2 PGLS SERTAD1 MAF PER1 MS4A4A CCDC186 LIPA PLXND1 SOD2 TMEM176A HSBP1 AHNAK RTF1 CCL4 IER3 DAPK1 EIF3K LDHA PDIA3 CTSL SRP14 PEBP1 ARHGAP10 RNASE6 PFDN5 ARF5 PICALM IQGAP2 PFKFB3 SELENOS CXCL1 SAFB2 DUSP2 LMNA DDX5 PLAUR FCER1G PFN1 RHOB PCBP2 TPM1 SYK PEAK1 APPL1 HMG20B ENO1 P4HB UBE2E3 CKLF LSM5 TAGLN2 SOD1 UBL5 TCF25 ETV3 NR4A3 LRRFIP1 RNF145 CISD3 COLEC12 PNRC2 WASF2 CALHM6 UBE2D2 MCTS1 FOSB LY96 SMAP1 FPR3 IGFBP4 PELI1 WASHC2A HLA-DQB2 PTPN1 UVRAG ARL6IP4 MRPS21 CHCHD5 B2M CD209 NCOR1 RBM47 IGF1 EMP3 RAB20 UQCR11 RNF181 ALDH2 CST7 ARHGAP4 REL SUB1 HLA-B IFNGR2 PPM1G H1-10 EEF2 NAP1L1 TRAPPC5 CCL13 BLVRB TMBIM4 CFLAR VAMP5 KRAS ANXA4 IRF8 PPIB ATF3 ATP5MC3 FSCN1 ACADVL MRPL41 TOB2 MAP2K3 IFT25 MCOLN1 DBNDD2 NHERF1 FAM50A CD9 NCF4 GTF3A ITM2B ARL6IP5 CCL3 CST3 SERPING1 NFKB2 MNDA ZFP36L1 AP2M1 GNB2 A2M GOLGA4 COX4I1 CAP1 C1orf162 PSMD7 RANBP1 SH3BGRL3 SEC61B COX7B VCP GPNMB DYNC1H1 DPP7 CHD2 TAMALIN B4GALT1 SURF1 LYPD3 MCUR1 CD83 PTPN18 OAZ1 GOLGB1 TXN PAK2 SLC40A1 LRRFIP2 POMP HERC2 PRDX3 RCSD1 ITPRID2 CCDC85B UBE2L3 AAK1

Column: 41467_2024_46540_MOESM7_ESM.xlsx-MP-gene_2
Genes (338): ATP5MC3 RPN1 MNDA SSR4 EGR1 MKNK2 TTC7A ATP6V1F ACTR3 SET PKM CXCL2 PA2G4 UBE2F GNB2 CXCL3 NCF2 HLA-DQA2 FAAP20 PDIA4 CD14 LRRFIP1 TMED10 LAPTM4A TUBB DUSP2 RGS2 CMTM7 DAZAP2 PABPC4 KLF2 MTSS1 DPEP2 FPR3 MRPL41 NFKBIA BTG1 H2AZ2 SEC61G ZFP36 PPIB CCL3 PFN1 RNASEK PDIA6 PRDX1 PIM3 DBI CD59 NFKBIZ CAPZA2 CFL1 RAC1 S100A4 IGSF6 CD63 KDM6B ARL4C NCF1 CYBB SPCS3 RBM3 JUNB CHCHD10 CCL18 RELB CCT8 ZFP36L2 COX6A1 CIITA ARL6IP5 AIF1 SERPING1 AP2A2 ADAM9 DAD1 HSPA6 IFITM2 TUBA1C CCL2 RGCC LTC4S MAFF CHMP2A AP1S2 CLEC10A HSPA1A SKP1 DDX24 TNFAIP3 CD55 PLEK LMNA FILIP1L SMCHD1 CREG1 NOP53 HSPA5 PPP1R15A ARPC5 CALU MAT2A MAF1 TACSTD2 CDC42 ANXA1 MCUR1 FTH1 PNRC1 ICAM1 CLEC4G CALM2 IFI30 LDHA MCTP1 RHOC PSMA4 TMEM160 HSPD1 SH3BGRL3 POMP CCDC85B ALOX5AP CCL14 SEPTIN7 RHOB TUBA1B CCL24 FKBP8 CCL13 CHMP1B HSPA1B SNX2 ACTR2 CTSC IL1RN PRDX3 GLIPR1 ISCU IFI6 HLA-DRB1 COX7A2 NICOL1 ASAP1 LCP1 PTPRC CCT5 CD68 SSU72 NHP2 IGFLR1 S100A6 GPR34 SERP1 YWHAE SNX29 HSP90AA1 RGS10 HSP90B1 NFKBID CPM IFI27 COTL1 SRP14 HERPUD1 MYL6 TXNIP NTAN1 SSR1 DUSP1 ENO1 NRP2 NDUFB9 BAG1 MZT2B TRIR IER3 METRNL MAFB RNF130 TUBA1A CTSB HSPA8 SAT1 NR4A2 GUK1 NUPR1 PTMS FXYD5 HMGB1 EIF4A3 FCER1A SGK1 NUCLEOLIN KLF4 PLTP BCL3 FABP3 RAMP1 CFD B2M HNRNPA3 STX11 APOE GNAS PEA15 PSMA3 CCL17 CALHM6 ATP5MF HSPH1 DAB2 THEMIS2 HLA-C SNX9 LYPD3 SDF2L1 ATP5F1D ACTG1 SRRM2 FOSB EMP1 MYL12A PLSCR1 LAP3 ATP6V0E1 CD9 MSR1 MCOLN1 PER1 DDIT4 EMP3 RNASET2 HLA-DRB5 MGP RNF145 NDUFB6 MGST3 IFITM1 ATF3 EPB41L3 TMEM50A TAMALIN LSP1 JUN TRAPPC5 CD163 PGK1 SOCS3 FKBP2 SEC61B ZNF331 MAP1LC3B ZFAND5 IL32 FGL2 SEMA4A NENF CLIC1 ENTPD1 BCAT1 NEDD8 ARHGAP10 CEBPD PSMB6 CANX JTB HRH1 JUND CALR HNRNPA2B1 CEBPB COX5A PSMA6 YBX1 DNAJB1 SQSTM1 OSTC TMED9 BZW1 YWHAZ CRTAP LYZ SSR3 FCER1G MCL1 GPNMB TSC22D3 MEF2C MYL12B RAB4A USP36 PSME2 CRIP1 XRCC5 SCARB1 IFNGR2 PSAP CAP1 PSMA2 HSP90AB1 CFP HM13 COX7B HSBP1L1 NME1 HPGDS S100A11 LGALS1 EIF2AK4 CLTB SUMO1 CRIP2 RGS1 PGLS ACTB GAPDH ANP32B CAPG SPAG9 LRMDA FGD2 MBP PDIA3 GAS6 CTSD GLUD1 C5AR1 SPCS2 ARPC4 MPST BRI3 IFITM3 CTSK TPM3 TPI1 MARCO TNFAIP2

Column: 41467_2024_46540_MOESM7_ESM.xlsx-MP-gene_3
Genes (243): TCEAL3 DHRS9 KLF6 IGF1 CD14 ARHGAP5 GOLGA4 SEC11C CD163L1 ATP6V1F HLA-DPA1 FOS RGS16 CLEC10A H2AZ1 CAST MAN2B1 DDX21 HNRNPU COX5A LGMN NOP53 JUN ALOX15 TMEM176B SH3BGRL3 CD302 PMP22 SUCNR1 EMB DBI CRIP2 SERPINB5 EIF5A FXYD6 CYBA SLC40A1 SELENOP C5AR1 IL1R2 CFP GADD45GIP1 GNPTG CCT5 PNRC1 PDIA4 TOB1 CCL2 PILRA CREBL2 NUPR1 LAP3 HLA-DMB HLA-C DUSP2 TMSB10 STMP1 CTSK NRP1 DUSP6 DUSP1 CFD ACAP2 HSPA8 LILRB4 SEPTIN11 CALU UBE2D1 TXN CXCL12 CST3 TPM4 ATP6AP2 TUBB2A TWF1 CD99 HSP90B1 CTSS LGALS1 HMOX1 IGFBP4 CLEC4A AKAP13 PICALM PRELID1 SRGN HLA-DQB1 ITM2B ANPEP TUBA4A BTG1 FTL YWHAE FCGR2B S100A6 HLA-DQA2 YWHAB RPN1 ACTB DEK HLA-DRA PFDN5 TMEM176A FOLR2 FNIP2 MMP9 TP53I11 NFE2L2 APP HRH1 WWP1 RAMP1 LIMS1 DNAJB11 MAMDC2 NOL7 CD209 SERF2 SNCA EIF3E CST7 PID1 HIGD2A SDC2 EGR1 TRAM1 VAMP8 CFAP97 WLS GPR34 HSPA5 CSTB TIPARP CCDC186 TUBA1B HLA-DQB2 UQCRH BLVRB CLEC7A GTF3A NUCLEOLIN LCP1 HLA-DRB5 NHERF1 STAB1 CCL24 MARCKS HPGDS CCL4 ATP5MC2 KDELR2 AHNAK CALML5 HLA-DMA CCDC47 AP2A2 CCL18 SDF2L1 CYBB MEF2A RAB11FIP1 COLEC12 GYPC CLEC4G HNRNPA2B1 DDX5 DAB2 RRBP1 MS4A4A ETV5 RGS2 RAPH1 C1orf162 FGD2 PGK1 MS4A6A CAPZB CCL13 COMMD6 B3GNT2 P4HB JUP PEA15 CCL14 CCDC50 HSP90AB1 IL32 CCND1 MCTP1 UBA52 TIMP1 ARL4C LTBP2 ATF3 EMP1 F13A1 BTG2 HNRNPA3 CANX GUK1 RAB2A CXCL1 CHMP1B LAGE3 TM9SF2 MYH9 SERPING1 FKBP2 SPRR1B CALM2 SBSN SLC4A7 CLTA CALML3 GRB2 SPCS2 MPEG1 CALR CD163 EPB41L3 NISCH PDIA6 HSPA1B PCBP1 FILIP1L PSAP HLA-DQA1 P2RY13 ZFP36L1 CCL17 SH3GLB1 PSMD8 PFN1 GPNMB MEF2C LGALS3 PPIB CCL3 PDIA3 UQCRB HLA-DPB1 FUCA1 CITED2

Column: 41467_2024_46540_MOESM7_ESM.xlsx-MC-gene
Genes (131): FXN TIMP3 ATP1A4 NOSTRIN SNX7 ZC3HAV1L ZNF485 GMPR TGFB1I1 G0S2 ZC2HC1C ARHGEF10 AR EAF2 PCDH18 ST3GAL5 SPIN2B KCTD16 GREM1 PIP5K1B REC8 AIF1L KRABD2 ZBTB16 ZNF787 CLPTM1L SAMD13 CHPT1 DTX4 TMC4 MYL3 CARD10 HVCN1 GLRB ITGB1BP1 TAL1 P4HA1 SCHIP1 DNM3 NAT9 FZD4 ADAMTSL4 LPGAT1 FERMT2 RHOJ MAP3K3 PARP3 SLC16A5 MEGF6 ZNF320 DRAM2 IL6 SYCE1 MACIR PCDHGA12 RTEL1 SERPINA5 MUC12 HDGFL3 REEP1 ARV1 UTP23 ZEB1 GPRC5B GPR34 HOXA10 EEF1AKMT3 SP9 ANKAR NDN H3C4 AKAP7 SIGLEC8 PRKAB2 NOVA1 RBMS3 ZNF480 SMIM10 GXYLT1 CMBL KLHL13 NRN1 HECW1 SLC35C1 SPRY2 S100A13 ZNF426 OLFM1 SRPK2 METTL27 TMEM150C GNAZ ZNF879 RRAS DCLK1 PRKCE CHRFAM7A PAX3 XRCC4 MBD5 FABP3 MAP4K3 PPP1R3D NRF1 MYO7A INKA2 HOXD1 SORBS1 CLCN6 TSPAN8 TSPAN31 CCDC106 COL8A2 UGGT1 KCNMA1 ZNF589 ROBO2 FAM161B TRAM2 RGS13 SPATA17 WSCD2 KAT2B RRAD C1GALT1C1L GLYCTK RYR1 CLEC12B SGCA S100A6 VEPH1

Column: 41467_2024_46540_MOESM7_ESM.xlsx-MC-gene_1
Genes (207): ZNF706 FHL2 NFKBIA ICAM1 CRIP2 CHCHD10 MRFAP1 CALML3 CD55 EGLN3 EEF1D S100A8 CLTB TNFAIP3 GJB2 KRT14 ZFP36L2 VIM C1S CCL18 WDR74 IL1B RAC1 CHCHD5 PDIA3 ATP5PB EXOC3 NFKBIZ KRT5 FOSB CCDC80 CD83 ATP5F1D SUMO2 CXCL14 CCL27 CAV1 NR4A2 TXN SUB1 S100A10 HBEGF WDR83OS MT1X S100A11 PTMA ATP5MC3 SRSF3 KRT1 HSPA1A KRT15 SLC2A3 IGFBP5 AHNAK HNRNPF YWHAZ FOS POSTN DUSP2 ZFP36L1 MAP1LC3B HSPA6 DSP SEC61G TMBIM1 MRPL50 IER3 SLPI COX5A KRT10 POLR2K TUBB4B CSRNP1 EIF4A3 PPM1G TIPARP LGALS7 CXCL12 ADH1B ACKR1 LGALS7B IGFBP4 CYC1 EIF6 SFN DCN LY6D BTF3 RSL24D1 UQCRFS1 C1QC PI3 NFE2L2 SERPINB5 CCDC85B COL17A1 IGFBP7 S100A7A GNB2 PPIA TNFRSF12A KRT6B H2AZ1 SRP9 SNRPG SYPL1 APP TACSTD2 CD69 PTGDS MCL1 SNU13 MPLKIP KRTDAP S100A9 HMGN2 JUN COTL1 ATF3 BTG2 CRTAP HLA-DRB5 CRIP1 CRABP2 S100A2 MAF SLURP1 CREG1 CCL21 SFRP2 CYCS DMKN S100A16 P4HB NPM1 ATP5MG MGP HINT1 EIF3E PTMS DEFB4A SBSN CAST BTG3 KLF6 CFD CD74 C12orf57 PLP2 PPP1R15A NDUFA11 DYNLL1 TPSAB1 ALDH2 DUSP1 ITM2B HMGN1 GPR15LG JUNB CD9 DST MYL6 ACTR3 PRDX1 NDUFA6 PRELID1 SERPINB13 ESD ARL5A TMSB4X UBA52 PRSS3 AQP3 RAN LAMP1 GSN EGR1 YBX1 NR4A1 MT2A PFN1 PLAC9 TNC FTH1 SNRPD1 SELENOP JPT1 HSPA1B B2M ACTG1 SELENOW KRT6A CYB5R1 CST3 PSAP S100A7 DSTN ERH LTF GSTP1 CA2 FABP5 ZFP36 KLF3 IFNGR2 FBLN1 SERPINB4

Column: 41467_2024_46540_MOESM7_ESM.xlsx-MC-gene_2
Genes (130): TNIK DSC3 SERF2 RHEX HSPA1B PAG1 DNAJC19 S100A6 CREBRF TRPV2 RP9 KRT10 HYI UQCC5 SOCS1 AQP3 MGLL LGALS3 KRT1 SVOPL SERPINB5 EEF2 JUP UBC PLIN2 CD63 ZNF331 ARHGAP18 RGS1 NUDT14 IFITM2 RAC1 RARRES1 GALC TNFAIP3 CMTM3 NR4A2 ITM2C MLPH TPSD1 SERPINB1 S100A8 UQCRFS1 FAU SOX4 IL33R MS4A2 CTTNBP2 RAB27B TLN1 CALB2 TPSB2 FTH1 SKAP1 KRTCAP2 SH3BGRL3 VPS37B ARMCX3 RGS13 GCSAML SAMSN1 TESC FLOT1 NFKBIE SNX3 HLA-DRB1 RNASEK RANGRF ADCYAP1 TPT1 COX17 NFATC1 ELF2 CILP NFKBID MAP3K8 VWA5A ALOX5AP ITM2B RAC2 KRT14 CTSG CD74 SBSN SLC45A3 IL18R1 ACTG1 ACSL4 S100A4 GRAP2 SPNS1 KIT CALML5 H3-3A CAVIN2 SRGN LMO4 CATSPER1 MZT2B JUND HPGD GATA2 MSRA CYSTM1 PTMA GABARAP HLA-DRA RELB SEC62 SELENOK FADS2 NICOL1 TMX4 C15orf61 LTC4S HSPA1A XBP1 NEK6 TYROBP LAX1 DNAJB1 SLC18A2 HPGDS FCER1G HDC ABRACL LAT SFN BACE2 CPA3

Column: 41467_2024_46540_MOESM7_ESM.xlsx-MC-gene_3
Genes (201): H1-4 RAC1 CIB1 SRP14 COX6B1 PRDX1 DEFB4A CAV1 MAF FAU DCN NPM1 LGALS7B C12orf57 KRT14 TXN DSP NR4A1 SFRP2 C1S RNASEK DUSP1 HLA-DPB1 KRT15 FTH1 FOS EGR1 S100A7A CLIC1 KRT1 EIF3E SYPL1 YBX1 ZNF706 FBLN1 CD248 DSTN TBCA ATP5PF PTMA TNFAIP3 H3-3B PSAP CALML3 ACTR3 HSPA1B SRP9 FGL2 PRSS3 EIF4A3 ATF3 KRT6B PI3 KRTDAP S100A2 COL1A2 CLTB NDUFA11 CASP14 CRABP2 S100A9 HMGN2 PDIA3 KLF3 IER3 CLDN4 COL3A1 TXNDC17 MYL6 ATP5MC3 PSMA4 MGP ENY2 BTF3 KRT16 FHL2 KRT6A ESD ITM2B NDUFA6 NFKBIZ TACSTD2 GNB2 SEC61B COX8A CCL21 LGALS3 PYCARD F13A1 SUMO2 H2AZ1 S100A8 B2M VIM GSN CYC1 CD55 SUB1 PTGDS MPLKIP KRTCAP2 SLC2A3 P4HB IER2 SEC61G C1QC SELENOW ALDH2 VKORC1 CCL27 PPIA PRELID1 IGFBP7 GPR15LG ATP5F1D SNU13 CD74 TMSB10 JUN ARL5A SNRPG SNRPD1 IGFBP4 ZFP36L2 POSTN HBEGF UBA52 ERH DSC1 SH3BGRL3 KRT10 PFN1 DUSP2 HINT1 SERPINB4 CCDC80 LYZ IFITM2 COTL1 LAMP1 TNC GJB2 POMP CST3 S100A11 EEF1D SLURP1 FABP5 CRIP2 ATP5MG IGFBP5 SELENOP ZFP36 HLA-DRA MYL12A TMSB4X FOSB WDR83OS GPX4 CRIP1 CREG1 ZFP36L1 CHCHD5 BTG3 CAST SLPI IFI27 S100A7 CA2 GSTP1 PPP1R15A DAD1 KRT5 BTG2 AHNAK MT1X NFKBIA MT2A CXCL12 KLF6 HLA-A SERF2 NR4A2 IL1B SPARC SPRR2E CXCL14 SERPINB13 CNIH1 EIF6 AQP3 CFD CD69 CD9 ATP5PB SBSN APP JUNB DYNLL1 ADH1B S100A10

Column: 41467_2024_46540_MOESM7_ESM.xlsx-NC-gene
Genes (5): DST NCAM1 FSTL1 CD74 FOS

Column: 41467_2024_46540_MOESM7_ESM.xlsx-MEL-gene
Genes (850): PYCARD CTTN MRPL44 ATP6V1D IMPDH2 TFAP2B CTTNBP2 ADRM1 AP1S1 PABPC1 SERPINB2 PLGRKT COX5A SEMA3C DKK3 CDCP1 CEP72 CA12 LAMB2 KLF6 MYO5A BHLHE40 NSG1 PDLIM1 SCRG1 C1QBP EXOSC7 OAS3 PARP9 PTRHD1 OSBPL9 OVOL1 TKT TUBG1 MT2A POLR1D EIF4A1 SERF2 LDHA ARID5B SOX4 DAAM1 SMS SORBS2 SERBP1 PTTG1IP TRIP6 RHOB S100A16 SLPI MRPS12 STAP2 NDUFA8 F2R TNFRSF12A ATP1B3 MACIR NDUFS5 RHOBTB3 MDH1 SVIL PPIA B2M TMSB10 HLA-B ETS2 APP NOP16 SACK1B TMEM45A SECISBP2L RTN4 INSIG1 MYH9 FRZB LMNA TM4SF1 PDE4B WIPI1 IRS2 DSG1 CRABP2 GYPC PSMB5 PLPP2 H1-4 ANXA6 HSPA4 DMKN TPT1 C12orf57 TMEM123 CPQ SSBP2 DDT EIF4EBP1 VIM CALM1 PCBP2 ARPC2 PIK3R1 NDRG2 PKIB ETF1 ICAM1 EIF2AK2 HERC5 NDUFAB1 IL32 CTSB LEF1 MAP7D1 ANXA8L1 IFITM3 MT1E IFIT1 ARF6 RGCC FGFBP2 KIF21A MITF OAS2 LIMS2 STK24 ARL6IP5 PPA2 DUSP1 POLR2L PPA1 RHOA GSN BCAN MRPL34 FKBP1A MRPL14 PALMD PCDH11X FADS2 GRSF1 DSP TUBA1C SH3KBP1 CLIC1 SPINT2 S100A2 C1orf198 SFTPC ATP6AP1 POMP FADS1 SELENOP PON2 CXADR TIMM8B ATP5MJ FTL FAT2 MYL12A GULP1 JPT1 SGCE MRPL17 MAGED2 KRT14 RNF144A TIMP3 CNN2 AHCY TACC1 TPM4 CCL27 SERINC1 TM7SF3 TYMP C10orf90 HEBP1 HSPA1B PHLDA1 FLNA RBMS1 SHMT2 MRPS6 AP2S1 PSAP SLIRP SYNGR2 LMCD1 GLRX3 USP13 CCND1 DLC1 ABHD12 SELENOW DAPK1 PDLIM3 TMEM258 ATP2B4 GJB3 UQCRH TIMMDC1 NR4A2 EMC6 C1QTNF1 ABCA1 MICOS10 NDUFB3 PSMD11 TMTC3 GSTM2 ANP32B H2AC6 KLK11 NAA50 ATP5F1A LPGAT1 SCARA3 DDX21 HOXC9 GJB2 MT1G JUP FUS FAT1 ARPC5L NAA20 KIT CRIP1 SAMM50 RUVBL1 PCNA TNFAIP3 PSMA3 ANKRD28 ALDH2 CHCHD6 COL5A3 HSPD1 DPP4 LAPTM4A HCFC1R1 PSMA5 GSPT1 SLC25A5 CD59 TSC22D3 EPHX1 MRPL37 NME2 IGSF3 ASXL1 SULT2B1 HSPE1 PPDPF IFI30 PSME2 ACTR3 C11orf24 CALU AIF1L CERS4 PSMB3 SMARCA4 GBP1 FSTL4 UBD AHNAK2 JUND ZFAND5 SELENOM NIBAN1 OCA2 FN1 RNF213 GPRC5A RASIP1 CSTB SPECC1 EIF1 TUBA1A PSMB9 PITHD1 SCARB1 ZC3H12A CCT6A ANKRD37 BACE2 CNBP SPRR1B SOX15 CD276 LIPA CSDE1 PHLDA2 LGALS7B INPP4B UQCR10 CALML5 UCHL3 CD99 CSNK1A1 SGK3 RAP1GAP CA2 TOMM22 COQ4 DAB2 BEX3 OLA1 FDFT1 S100A1 ENO1 CSRNP3 HOPX CD109 DSC1 ACTN4 ATP5MG CHMP4B LGALS3BP TUBB4B CTSF NUDT22 SPINK5 CTSS GPR158 CADM2 MAPRE2 IFI6 CMC2 HLA-DRB1 BTG2 PSMA4 TUBB MRPL51 TMEM154 FLRT3 CLIC4 ATP6V1B2 CXCL14 SBSN TMEM47 GMPR C19orf33 SERPINE2 CBR1 BTG1 TRPM1 WNK1 SERPINF1 MSC PPP1R13L PTN TSR1 MCF2L CDC42EP3 GRAMD2B OXA1L SAT1 MRPL52 ATP5MF RBX1 NBL1 DCAF13 PSMB6 UBE2N SUSD4 MCAM MLEC OAS1 ATP5MC1 GGCT FKBP11 MRPS15 OCIAD2 PPP1R14B MIA NMU MTHFD2 SRSF3 PARP14 PRRG4 PDE4D STMN1 HIBCH PFDN5 ANXA1 SERPINB5 MFGE8 PEBP1 GFUS PCSK2 NDUFB1 XAF1 ATP5F1E UQCC2 ARPC1B CTSK H3-3B PPFIBP1 PSMC4 NUDT5 DSC2 PA2G4 FAM162A SERPING1 C12orf75 ZFP36L1 HYI EZR ACP5 BICD2 ABRACL NDFIP2 UBE2V1 S100A11 EMX2 SLC2A3 RAB10 DEFB1 L1CAM PLP1 CTSC PLA2G4C ERBB3 TNS4 PRELP C1R NDUFS8 PTGDS FXYD3 CREB5 MYADM HLA-DRA CTSZ HSPA1A HLA-DQB1 PLSCR1 TRIM63 CDC42EP1 ID1 IFIT3 COPS9 LYST IRF1 LRRFIP1 DYNLT1 CD74 KLK8 FOSL1 PAX3 SNRPF CLTB PSMA2 FCGRT NIFK PAG1 CAPG ATP1B1 LEO1 ESRP1 SRGN RAC1 CD81 AQP3 LAD1 MX1 IFI27 AURKAIP1 PRDX1 LIMA1 PLPPR4 PSMA1 IER3 RAMP1 CCT3 ITGB1 HIGD2A MRPL12 FBXO7 PSMD9 FABP5 TINCR SPTBN1 TIMM13 CCNI IL18 CLEC2B APOC1 RAB32 S100A8 RUNX2 PLTP LSP1 MLPH P4HB ASPA EIF4G1 DYNLL1 PRXL2A LSM10 MYO10 HINT1 TAP1 GNA15 GABARAP SPON2 STAT2 HK1 COMT TSPO CRYM IRF6 MIF FSCN1 LYPD3 GATA3 RNF24 FHL2 ZNF749 EIF5 SEMA3D NAMPT NOP10 PER1 TMSB4X SCO2 KRT5 ATP5MK ZNF706 IFITM2 CLEC12B BOLA3 TSPAN10 CASP14 SLC16A6 TMEM59 CTSL LDAF1 WDR1 CCT5 LTF MYL6 GART TRIM16 LRRC59 MRPL27 UGT2B7 NR4A1 DTX3L PKP3 TOP2B EEF2 ALX1 BAIAP2L2 RETSAT MRPL4 CAPN3 KPNA2 NDUFB2 BMP7 HPS4 EDNRB ITM2A FTH1 AEBP1 GPM6B PROS1 RGS10 PPM1G PLEC PFN2 CAPZA1 FGFBP1 CLU MIB2 TXNDC17 FARSA VDAC2 GTF3C6 S100A6 AKAP12 NDUFV2 S100A14 SYNGR1 EMP1 PLS3 PLEK2 FBXO2 LAP3 GAS2L3 DSC3 TUBA4A ENDOD1 PRSS23 DNPH1 CLTC SEPTIN4 PSAT1 CYB561A3 MYOF MYL12B ATP1A1 PALLD HP1BP3 SOD2 TSPAN3 EIF6 MED15 HLA-A KMT2E HNRNPD CIMAP1B SLC25A6 APRT EMP2 IMPA2 OSTM1 EPS15 TYRP1 MRPS16 ENTPD2 VAMP8 FAM13A SRA1 GJA1 NDUFAF8 TNFSF10 DDIT4 PRR13 CADM3 CNOT12 CALML3 H3-3A C1S EID1 PFN1 IQGAP1 PSMB8 VDAC1 SCUBE2 CLCA2 MT1X GAPDH CYCS LGALS3 CSTA TXNIP CIRBP NCCRP1 OSTC SLC25A3 TRIM29 HES4 GNG5 TTYH1 TP63 ARHGDIB DIXDC1 RAB11FIP2 PPL LGALS1 EGFR PLIN3 CFAP68 RHOD IRF4 VEPH1 RAB25 KRT15 LAMP1 TMOD3 SLC1A4 TSTD1 SERPINB4 ABI1 DSG3 ZNF385A NDUFS3 RAN LSAMP KIAA1217 DAZAP2 CLDN1 HNRNPF CD9 HOXB7 ECM1 RAB2A PPIC GAS2L1 CRYBG1 PGK1 UBE2L6 VAT1 ATP5ME MAFB ISOC2 PTPRZ1 SFN ABCC9 ATP5MC3 TAP2 EXOSC4 MFSD12 SOAT1 PKP1 COX7B DAPL1 TNFAIP2 PSME1 S100A4 TACSTD2 COL24A1 MPZL2 TGFB2 ASAH1 GPNMB PMEL KIF1A ATP5F1C GSTO1 TAGLN2 NDUFS6 CAPNS2 ZNF593 UBB SEC61G F12 LGALS7 IFITM1 SLC2A1 ALDH1L2 CARHSP1 MMP17 IGFBP3 ACOT7 NICOL1 NME1 MRPL13 PEG10 TXN AOPEP SNRPG ANKRD12 ABLIM1 DEGS1 EIF2S2 ALDH3A1 PDCD5 BBLN RAPH1 DDX5 COL17A1 PDZK1IP1 CRABP1 THBD PLP2 SERPINB3 NAA10 VAMP2 EHF ZEB2 ZNF106 FCRLA TSC22D1 ACTN1 ANXA8 CCN3 ARF1 TAPBP TMOD1 HLA-E ANXA2 FKBP5 CSPG4 CNIH4 PYGL RAB18 NPM1 S100B WARS1 MYL9 EEF1B2 ROPN1B ATP6V1F COXFA4 CYFIP1 MAPK13 LY6D STAT1 TIMP1 PKHD1 MVP APOD MRPL57 NRXN3 CEBPB CSRP2 SRP14 KCNAB2 RSRP1 POSTN HLA-F GNPTAB MRPL20 KIAA0930 TLCD3A ANOS1 APOC2 CCL2 ADIRF LY6E CADPS2 UBE2L3 ITPKB BSG ALDH3A2 BST2 CRTAP YWHAQ DNAJC13 CBR3 COTL1 CCL18 PGAM1 AREG PSMD1 PKM HEY1 ETFB LTB4R2 ATP5PD ITGA6 LARP1 KDELR1 CASP4 MRPL15 MOXD1 SUB1 SPARC POP7 IFIH1 SLC39A6 SDC1 BCL2A1 PSMG1 PTRH1 WSB1 MMP28 ASS1

Column: 41467_2024_46540_MOESM7_ESM.xlsx-MEL-gene_1
Genes (498): APOE SEC61B THBS2 TXN2 GUK1 NENF SHARPIN KRT14 SERPINB5 COL6A1 PIK3R1 GDI2 PTOV1 ITM2B CALM2 MMP24OS MMP12 TMEM47 OSTC ANP32B MRPL27 SPINT2 EIF6 GCSH VAT1 FHL2 IGF2BP2 PDLIM3 KTN1 HLA-C SPTBN1 SUPT4H1 DSTN NASP ARL5A ADRM1 ST3GAL4 PRELID1 NR4A2 HYI GRINA ANXA8 CST3 C5orf24 STXBP6 SERPINB4 S100A4 WARS1 COX4I1 MZT2B ACTG1 MTHFD2 BBC3 APRT EIF4A1 LGALS7B LAMP1 SERPINE2 DCT FXYD5 EHD2 ABHD12 PPIA SPTSSA MYL12B LTF LGALS3 PSMB5 ANXA8L1 ECHDC1 TIMP1 PCSK1N HSBP1 ASPN FRZB TRAF4 KLF3 CLIC1 JPT1 MITF RAB32 HSP90AA1 UBD ACYP1 ATF3 DPM2 RHOBTB3 MORF4L2 MLEC TMSB4X KLF4 ARF5 KRAS STUB1 MRPL14 SMIM3 TMEM50A UGCG HSF1 DHRSX AGPAT2 RSL24D1 KDELR2 NDUFAB1 TMEM45A LGALS7 NT5C CRIP1 PTMS SPARC HNRNPF DYNLL1 PITHD1 ZMPSTE24 POP7 RBX1 TYR CST2 PLP1 CCL18 GPNMB ACTB KIT MRPL23 CREG1 DCTN6 PSME2 PLEKHJ1 MRPS6 G3BP1 EIF4E2 DDT NDFIP2 RACK1 IFITM2 PCSK2 SRSF9 PKP1 BCL2A1 GNPTAB SURF1 FAAP20 IL32 FTH1 TMOD1 MCTS1 ENO1 SYTL2 PSMB10 S100A6 HMGN1 CERS4 BAG1 ITGA3 CIAPIN1 FAM174C BTF3 NME4 CTSF FOSB METTL9 IL18 NDRG2 JUNB GNPTG CAPG GAS6 FLNA SRSF1 TNFRSF6B VPS4A FEZ1 TNC ENDOD1 RHOB PDZK1IP1 PYURF EIF4EBP1 MIF PIP4P1 PHLDA1 CNIH4 TNFRSF12A UQCRC1 LIMA1 FGFBP2 CNIH1 MRPL34 CYTL1 UBE2E3 ATP2B4 ATP6V0C CD276 ZNF580 VAMP8 KRT15 GATA3 HACD1 TNFSF10 EXOSC4 SHMT2 GNG5 LYZ EPN1 NDUFAF8 HMG20B NEDD8 TTYH1 NIPSNAP2 NME1 TMOD3 HES4 EIF4A3 TP63 PCBP2 IFNGR2 ZNF593 DNPH1 MRTO4 TIMM13 PA2G4 EIF4E ATP5PD PITPNB HLA-DRA GTF2H5 MYO10 INSIG1 OSTM1 IFI30 HSPH1 RAB2A PNPLA2 APOD C1S MICOS13 MSRB2 TRAPPC4 POSTN RBM17 SERF2 ECM1 PRELP MICU2 TAGLN2 TRAPPC5 TNFAIP2 GTF2IRD2B NDUFS8 AFG3L2 HINT1 C1QTNF1 FDFT1 GPX4 HLA-DQA1 CD164 NICOL1 SEC61G TNFRSF1A LAGE3 NDUFA8 TRIP6 CLU ZFP36L1 SLBP S100A10 NME2 APP AIF1L GADD45GIP1 LY6E PSMD4 KIAA0930 ISOC2 PCNA SMARCB1 UNC50 ZFP36L2 CXCL14 LAD1 MTCH1 POMP CD40 PSMA3 OLA1 MYL12A PSMA2 NDUFS5 EML2 RNF144A HLA-DRB1 SUB1 HSPE1 CD74 C1R IGFBP7 CRABP1 GET4 ATP6V1F MDH1 RCN2 MRPL41 C15orf61 LIPA B3GNT2 GPM6B LSM5 PFN1 CADM2 BACE2 SUMO2 PKM PLIN3 BLCAP CAV1 ZFAND5 DYNC2H1 ANGPTL4 NPM1 COX5A PSMB3 TSPAN3 JAK1 COL6A2 TUBG1 NDUFB3 ACTR3 FCRLA S100A2 AKR7A2 DKK3 IFI27 PDE4B ATP5MC2 HIGD1A EGR1 SDHD TXN ADK PSMB8 RTN4 CD109 FAM50A PHB1 MPC2 ABRACL PRDX3 SEC11A DPP7 LY6D BCAN TM7SF3 HLA-DRB5 SYPL1 CDC42EP5 YBX1 S100A11 PTMA NIBAN1 ADIPOR1 HSD3B7 MFGE8 B2M KRT5 TMEM160 TBCA PLEC CSTB HSPD1 HOXB7 PLEK2 MAP1LC3A DDX41 CRELD2 OSTF1 ATP5MC1 DNAJB6 MRPL12 RUVBL2 SH3BGRL3 TIMM17B PPA1 SOX4 DSP MAP1LC3B PGM2L1 CDC42EP3 AQP3 YWHAH NFKBIA ATP1B1 DSC3 LPGAT1 ACAP2 ESD GNG10 MICOS10 SDC4 UBE2J2 HLA-DQB1 LSM7 NAPRT GFUS COQ4 LAMTOR3 RNASEK PDLIM1 RAC1 STMN1 NOP10 NAA20 FOS CCT3 UBE2N UBE2A CHCHD10 MARCKSL1 EMP2 FBXO2 TRIM29 NDFIP1 MRPL24 SARS2 GMPR SOAT1 RNF24 PPM1G MCUR1 CCL2 NIFK ATP5MC3 IFITM3 SLC25A5 NDUFA11 BIK COL17A1 CSRP2 PSMA4 GPR143 DYNLT1 CCL27 PLP2 FADS1 TXNDC17 RSL1D1 GPATCH4 PDIA3 CRIP2 DEGS1 S100A3 ANXA1 GPR137B RNF187 NUDT5 CLTB CYB561A3 LDHA ATP5F1D HK1 LRMDA RAB13 HEBP1 CRYM PTPRZ1 FKBP1A CAPZA1 RNF130 NR4A1 CIB1 BACH1 EIF2AK1 CAPN3 CCDC85B ERH SLC25A1 SEPTIN4 RAN AP1S2 GNB2 HLA-DPB1 POLDIP2 DPP4 SQOR UQCRFS1 MYL6 MT2A SORBS2 ANXA2 CRTAP TOMM6 SERBP1 HSD17B10 CYC1 GABARAPL2 THRA SLC25A3 RAB5IF CA2

Column: 41467_2024_46540_MOESM7_ESM.xlsx-MEL-gene_2
Genes (250): LRRFIP1 BAG1 IGFBP3 RAP2B IFI27 PPDPF TOMM40 FAM174C CD59 CTSZ PARVB SEPTIN4 SERP1 GPM6B ETV5 PSMD9 NDRG2 APOC2 PFN2 GADD45B CHL1 ABCC9 S100A1 HBEGF H2AC25 SERF2 HINT2 ARMC10 TMEM47 SYNGR1 FRMD4A KAZN HRH2 HEBP1 FOSL1 CADM2 PSMB9 RNF145 CD276 CLEC2B PDE10A GPR143 NAV2 SAT1 APOC1 CRABP1 HACD1 CLTB MZT2B YWHAZ ANXA6 F2R MICOS10 TRPM1 S100A11 UQCC2 RGS10 TTYH1 RETSAT COX5A FAAP20 PLP1 PPIA CD36 CD9 SREBF1 LMNB2 PYURF SCRG1 CEBPB UBXN6 PMEL RAB2A EDNRB DKK3 SLC7A5 TIMM8B ATP5MK ZNF593 PCBD1 LSAMP H3-3B SELENOM SLFN5 SERPINB2 TMEM59 IFNGR2 LIMS2 CD81 DDIT4 EVA1A NRXN3 CENPF PRELID1 NME2 POMP L1CAM KIT SSBP2 STXBP1 C1orf122 CCND1 TKT MCUR1 HLA-DRB1 AP1S2 PRELP GMPR BCAN LGALS3BP ATP5F1D SYDE1 MAP7D1 PARK7 EMX2 CHCHD10 SLC18B1 PARP14 RASIP1 NSMCE1 GLRX5 EPHA2 TRIB1 CMC2 EZR PHLDA2 PHLDA3 UBE2L6 CABLES1 ACOT7 DAPL1 FADS2 H2AZ2 RHOA SLC25A5 SKA2 APOD NENF ACLY FTL CCN3 MARCKSL1 PYCARD STUB1 CLIC4 CHCHD6 ATP1A1 BOLA3 CCL18 GPR137B HAGH KCNAB2 CAPG ANXA11 YAP1 S100B DEXI PCSK1N EMP1 UQCRFS1 NIBAN1 COPS9 EIF2AK2 CDC42EP1 PFN1 GCSH SRA1 PRXL2A ACP5 WIPI1 SELENOW PPFIBP1 FAM89A CERCAM C12orf75 TMSB10 FGFBP2 ITM2A FLNA COTL1 DSG1 GAPDHS MZT2A MT2A UBE2S GSTO1 PDLIM1 HLA-DMA AP3D1 SPRING1 IFITM2 COL1A2 RSRP1 RAB4A TPCN2 CTSB TGFB2 NTRK2 LY6E ABR EPN1 BRI3 ACTB C1QBP TSPAN10 SCARB1 ARL6IP5 HPCAL1 UBC PPP1R14B CD74 OVOL1 MMP17 MLPH TRIR EIF6 GADD45GIP1 SLC2A1 CCDC85B ACTN1 TAP1 HLA-DRB5 NDUFAF8 SLC4A2 SMS EIF2S2 CLU FN1 HSPA1B PSME2 BST2 FYN TYMP BSG APP ORAI1 NTAN1 HSPA1A HRAS TNFAIP3 HMGA1 COPA SOAT1 STMN1 HMCN1 STAT1 SELENON RAB32 PSAP CNDP2

Column: 41467_2024_46540_MOESM7_ESM.xlsx-MEL-gene_3
Genes (470): SOX4 SLPI FEZ1 L1CAM BSG TMOD3 DSC1 EHF GRINA CXCL12 ARPC5L KRT14 FTL GULP1 MITF GPR158 EMX2 SPRR2E CADM3 IGFBP3 TSC22D3 ROPN1B APOD ID1 NFKBIA OR7C1 NDFIP2 DAPL1 ETS2 SYNGR2 CSTA DMKN EIF5A SMG1 CA12 TMEM47 TTYH1 OAS2 SOD2 P4HB ZNF750 RNF213 BTG2 PRDX1 GJA1 KLK8 SERPINF1 PYCARD JPT1 FCGRT CADM2 BHLHE40 MYL12B MACIR CREB5 LGALS7 ABCC9 PPIC TUBA1C CAST PLS3 DEFB1 SLC16A6 TUBB2B BTG3 SLC25A5 ETFB CAV1 SDC1 TYMP PCBP2 CXCL14 MAPRE2 IL32 ATP5F1E TRIM29 CNBP PPA1 S100A14 SPRR1B CALML5 COXFA4 FAU GATAD2A NMU S100A1 KIT MPZL2 KLK11 PDLIM1 PFDN5 TPT1 S100A11 HOXB7 CCND1 PHLDA2 EBPL SUSD4 UBE2V1 PRELP HSPA4 H1-4 CCL27 CIRBP IGFBP4 SELENOM LSP1 ZFP36 MYO5A OSTM1 PSMD11 ANKRD28 EIF4G1 VIM CD74 DSG3 ABLIM1 ZNF749 FADS2 SACK1B DSC3 C1QBP DDX5 ZNF706 BCAN TMEM59 EIF5 DDX21 GPR143 PSAT1 CRIP1 STMN1 CALML3 EDNRB PSMB8 RAB10 EGR1 NR4A1 BOD1L1 ANXA8L1 NFE2L2 ATP5F1D SRPK1 CTSS S100A8 IFIT1 DUSP1 SLC6A17 GLTP HMGN1 EID1 IFNGR2 PCYT1A TIMM8B PARP9 RETSAT ACOT7 GTF3A VEPH1 TIMMDC1 H3-3A COX5A CLDN1 BICD2 HEY1 MGST3 RAB25 OAS1 VAT1 DSC2 SCUBE2 RHOV EIF1 MCAM PER1 IL18 TP63 C19orf33 PLP1 GOLGA4 CHMP4B COX7B ADAM15 MYH9 C1S HLA-F PDE4D DSP FSTL4 COL17A1 MAFB VCP CLCA2 WIPI1 WDR83OS CD24 IMPA2 TPM4 ATP1A1 CRYAB NUDT14 LAD1 EPHX1 MYL9 KRT10 GJB2 KRT5 SERPINB4 FABP5 CAPG GPRC5A LIMS2 STAT1 CA2 HSPA1A GMPR HNRNPAB EEF1D IER3 MRPL37 LDAF1 CLTB SOX15 TRAPPC6A TTC3 CD109 SBSN HOXC9 PFN1 DEGS1 ASAH1 FTH1 AREG WNK1 LRRFIP1 GPM6B SERPINB3 PKM DCN CD47 LY6E CASP14 FGFBP2 FDFT1 UBB LY6D IRF6 TUBA1A CIMAP1B SCARB1 TMEM154 ENTPD2 ANXA1 S100A2 CFD RALBP1 SPECC1 LYPD3 PERP EMP1 NDRG2 ABCA1 PPM1G AHNAK2 SERBP1 FXYD3 UQCRFS1 KMT2E NCCRP1 WSB1 FAS IFIH1 TMEM45A ITM2B KLK10 PMP22 EMP2 CCT3 MOXD1 NFKBIZ ESRP1 TFAP2B PGK1 GADD45GIP1 APP MRPL17 IFITM1 TACSTD2 AQP3 SLC2A3 CXADR CTTN CAPN3 RORA SLC39A6 PRELID1 CLEC12B ANXA6 ATP1B3 LEF1 UBE2L6 SPINK5 ASS1 CAPNS2 SRP14 SULT2B1 ACTR3 BTG1 STK17B TGFB2 PPDPF PLSCR1 SFN UCHL3 TRAPPC5 GART AEBP1 AKR1B10 FAM162A S100A7 CCNI TACC1 BAG1 CDC42EP3 DDIT4 VAMP8 PKP1 CYC1 PPL S100A16 SELENOW PEBP1 JUP ANKRD37 TNIP2 GJB3 CD59 PPP1CC RAB32 CLU S100A9 OVOL1 CD9 TYRP1 ZDHHC5 ITGA6 PCDH11X HOPX PALMD SYNGR1 NRXN3 HLA-B BACE2 ALDH2 H3-3B PDE4B PIK3R1 TAP2 PRXL2A SELENOP CTSB CALM1 PROS1 SCRG1 SRPX ACP5 FBXO2 BST2 TMSB4X NR4A2 MIA CTNNBIP1 THBD LAP3 PMEL LPGAT1 PKP3 ACTN4 LSAMP TAGLN2 IVL CDC42EP1 GLRX3 SEPTIN4 COTL1 PLP2 MAP2K3 TUBA4A FGFBP1 IFI27 MARCKSL1 ZNF593 MT1G HLA-A OSBPL9 MX1 GABARAP ZNF385A NIP7 ZEB2 PSMA5 NME1 GYPC FAT2 COL1A2 ZC3H12A C1orf198 DAZAP2 TRIM63 F12 C12orf57 FOSL1 SERPINB5 ABI1 PTN SLC1A4 IRF4 PPCS CLIC4 MCF2L VAMP2 LGALS1 RHOA METTL9 CRABP1 OAS3 RAMP1 DKK3 HEBP1 TXNIP RNASE1 TMSB10 ERBB3 CCN3 DSG1 PPIA TRIM16 ARHGAP21 RAPH1 GRSF1 MAGED2 KRT1 RHOD EIF4A3 PSMD1 ALDH3A1 AOPEP ATP5MC3 SPINT2 GATA3 FLNA NDUFAF8 KDELR1 FLNB FADS1 MRPS34 PFN2 EFEMP1 DAB2 PALLD TNFAIP3 TSC22D1 LAPTM4A SERPINB2 GNA15 CRABP2 EGLN3 CSNK1A1 PPFIBP1 YWHAQ

Column: 41467_2024_46540_MOESM7_ESM.xlsx-SMC1-gene
Genes (264): MAT2A YME1L1 ACTG1 CCNH FOXC1 ADRA2A JMJD6 APP ID1 GLA B2M SNCG PDK4 THRA RASL11A CFL1 ZBTB16 EEF1G EOLA2 CLMN SOX4 UBE2S LDAF1 ATF3 SERPINB5 FN1 OSBPL9 YPEL2 DNAJA1 MYL12A CRTAP NTRK2 POSTN ANXA2 HNRNPA2B1 RGS5 ETS2 HSP90AA1 CDKN1A DHRS7 ECRG4 GEM BCL3 ITIH5 EIF3L CDH6 TMSB4X SLFN11 NR4A2 CH25H SEPHS2 SUMO2 CDS2 JUP HOPX PEG10 COX4I2 NFKBIZ FOS BTG1 LGALS1 SERTAD1 TIPARP CALML5 CASQ2 HSP90AB1 SKAP2 S100A6 SORBS2 MAP3K8 RRAD SBSPON MYC DSC3 RGS16 LMOD1 GTF2B DSG1 ISYNA1 PNRC1 GUCY1A1 MAP3K20 TMSB10 BRD2 ZFP36 EIF1AY HSPH1 DYNLL1 DNAJB9 EIF5 HSPD1 SOD3 PSIP1 MIDN CYCS HEY2 DNAJB1 JUNB CD74 HERPUD1 ARL5B TMEM38B IFRD1 CKS2 CXCL2 IFI6 TSC22D3 AVPR1A SLC25A25 NDUFA11 B3GNT2 TENT5A RBM8A LRIF1 C12orf75 BST2 CALD1 HSPB1 KCNAB1 NTF3 APOD CD151 PHLDA1 GZF1 ADAMTS1 CASC3 EIF4A3 RSRP1 LGR5 EIF4B TAGLN HOXC10 MT1A IRF1 IER3 SLC2A3 MT1M RBPMS2 CD59 CADM1 EEF1A1 MYL9 HSPA1A ACTB KLF4 ANKRD37 NDUFA13 RERGL LYPD3 ROCK1 MAFF NNMT MITF SH3BGRL3 SPRR1B SERPINB4 IL6 DDX3X TIMP3 BHLHE40 NXT1 HSPA8 TMOD1 MYL12B PNMA1 CKB COL4A6 RNASEK CAVIN3 DUSP1 CCNL1 FKBP5 COXFA4 SELENOK PTMA SLC3A2 PPIB LPP HNRNPA1 COQ10B TSPYL2 SERF2 DNTTIP2 IFI27 KCNA5 BAG3 CSRNP1 NMNAT2 SERPINF1 GSTP1 PLEKHO1 YBX3 CHD1 FBL ARHGAP29 PPIA NAMPT HSPA1B CREM PPP1R15A GNG5 PER1 FRZB IFITM2 NUDT4 C11orf96 ZC3HAV1 MTHFD2 LDHA PCBP2 IL32 MGLL PLPP3 MCL1 NR4A1 KLF2 ELOVL5 PDE5A UBR1 VPS37B CEBPD CRIP1 GRAMD2B GABARAPL1 DDIT4 BTG2 CPE DNAJC27 DNAJB4 RAB3A MAP1LC3B CCL2 POLR1H PPP1R18 S100A11 IFITM3 C1QTNF1 RCAN2 PYCARD CDK2AP2 NFKBIA FAU TBC1D1 UAP1 SPARCL1 LMNA LBH GADD45B PNRC2 PELI1 HSPE1 ZFAND5 PRPH NOP53 ATP1B2 EFNA1 PIP5K1B SBSN PRMT9 SPECC1 EGFL6 MIF ZNF331 GLUL
